Paper: PMC11181566
Source: Rummagene, which extracts columns of genes from supplementary tables. Genes are given as human symbols even where the study used another organism, and not in the table's order.

Column: 12912_2024_2080_MOESM1_ESM.docx-3-S1
Genes (17): RPS15 RPS19 RPS29 RPS24 FAU RPS25 RPS23 RPS27 RPS17 RPS16 RPS20 RPS18 RPS26 RPS28 RPS21 RPS5 RPS13
